Gene lists read by software from the paper's tables and supplementary files (Rummagene). Names were converted to human gene symbols, whatever the organism studied; row order is not kept.

Genes (57): AFF1, ARID4B, B2M, BCL2A1, BRD2, BST2, CARD16, CCL5, CD37, CD3G, DAPP1, ETS1, FLI1, GZMA, HIF1A, HLA-F, HNRNPA3, HSPA8, ICAM1, IFI6, IFIH1, IFIT1, IL1RN, IRAG2, IRF2, ISG15, JMJD1C, LMNB1, LRRK2, MAML2, NBR1, NMI, PARP14, PARP8, PELI2, PHF21A, PLAAT4, PLXNC1, PRDM1, PSMB8, RELB, RPL19, RSAD2, RSF1, SOCS3, SP100, STAG2, STAT6, TADA3, TLR2, TMBIM6, TNRC6B, UPF2, USF2, XPO6, YTHDF2, ZFP36L1
Column: 41591_2021_1576_MOESM8_ESM.xlsx-Fig2d_-_PRDM1_57g-SCENIC-predicted_targetome_for_PRDM1_57_genes
Caption: IFI6 and anti-viral signaling, such as RSAD2 and STAT1 (Fig. 2d and Supplementary Table **7**)  SCENIC-predicted targetomes and their Gene Ontology analysis for TFs displayed in Fig. 2

Genes (806): AAK1, ABHD2, ABI1, ABTB1, ACAP1, ACAP2, ACBD3, ACIN1, ACTN1, ACTN4, ADAM10, ADAR, ADD3, ADIPOR1, AGFG1, AHCTF1, AIP, AKIRIN1, AMD1, AMPD3, ANKRD12, ANKRD13A, ANPEP, ANTXR2, ANXA11, ANXA7, AOAH, AP1S2, AP2S1, AP3B1, APLP2, ARAP1, ARCN1, ARF1, ARF4, ARF6, ARFGEF1, ARHGAP25, ARHGAP30, ARHGAP9, ARHGDIA, ARID3A, ARID4A, ARID5B, ARPC1B, ARRB2, ASNSD1, ATF2, ATF6, ATM, ATP11A, ATP11B, ATP13A3, ATP6V0E1, ATP6V1A, ATP6V1C1, ATP6V1E1, ATP8B4, ATXN1, ATXN7L3, ATXN7L3B, AURKAIP1, AZIN1, B3GNT2, BACH1, BAX, BAZ1A, BCAP31, BCL3, BCL6, BDP1, BID, BIN2, BIRC2, BLOC1S1, BRD2, BRD4, BRD7, BRI3, BZW1, C14orf119, C18orf32, C1orf122, C9orf78, CAB39, CACYBP, CALM2, CALM3, CAMKK2, CAPG, CAPZA1, CAPZA2, CAPZB, CARHSP1, CAST, CBX1, CBX6, CCDC28A, CCDC93, CCND3, CCNDBP1, CCNI, CCPG1, CCT5, CD164, CD2BP2, CD37, CD47, CD63, CD82, CDC123, CDC37, CDC40, CDC50A, CDC5L, CDK11B, CEBPE, CELF2, CEP350, CFDP1, CGGBP1, CHCHD2, CHCHD5, CHIC2, CHMP2A, CHMP2B, CHMP4B, CIAO2A, CIB1, CLINT1, CLIP1, CLTC, CNBP, CNPY3, COMMD6, COPB2, COPE, CORO1A, COX4I1, COX5B, COX6B1, COX8A, CPEB4, CPNE1, CPSF2, CRIPT, CSDE1, CSF2RB, CSGALNACT1, CSK, CSNK1A1, CSNK2B, CSTA, CTDSP2, CTSH, CWC15, CWC22, CXCR4, CYB5R4, CYFIP2, CYRIB, DACH1, DAD1, DBNL, DCP2, DCTN3, DDT, DDX17, DDX18, DDX21, DDX42, DDX5, DDX6, DHX36, DHX9, DIAPH1, DICER1, DNAJA1, DNAJA2, DNAJB14, DNAJC1, DNAJC4, DNAJC5, DNAJC7, DOCK11, DOCK2, DPH3, DPM3, DPP8, DR1, DUT, DYNLRB1, DYSF, E2F3, E2F4, EAPP, ECE1, EDEM2, EEF1D, EGR1, EHBP1L1, EHD1, EIF1, EIF2S2, EIF2S3, EIF3D, EIF3K, EIF3M, EIF4E3, EIF4EBP2, EIF4G2, EIF4G3, EIF5, ELOVL5, EMILIN2, EMP3, ENO1, ENY2, EPB41, EPS15, ERH, ERICH1, ERLEC1, ETF1, EZR, FAM107B, FAM120A, FAM53C, FBXW11, FCER1G, FCHSD2, FERMT3, FGR, FHL3, FKBP2, FLI1, FLNA, FLOT2, FMNL1, FNDC3B, FOXP1, FRAT2, FRYL, FURIN, FXYD5, G3BP2, G6PD, GABARAPL2, GADD45B, GALNT7, GAPVD1, GCA, GCC2, GDI2, GGNBP2, GIT2, GNAI3, GNB1, GNB2, GOLGA2, GOLGA7, GOLGB1, GOLPH3, GRB2, GRK6, GRN, GSN, GSTO1, GTF2A2, GTF2F2, H1-4, H3-3A, HADHA, HAT1, HCST, HEBP2, HECA, HIPK1, HIPK3, HMGB2, HNRNPA0, HNRNPAB, HNRNPC, HNRNPD, HNRNPH1, HNRNPU, HNRNPUL1, HP1BP3, HPCAL1, HRH2, HSBP1, HSP90AA1, HSPA5, HSPA8, HSPD1, ID2, IDI1, IER2, IFI16, IFNGR1, IGF2R, IKZF1, IL16, IL6R, IMPA2, ING2, INPP5D, IRF2, IRF2BP2, IRS2, ISCU, IVNS1ABP, JAK2, JAK3, JARID2, JDP2, JMJD6, JUN, KCNAB2, KDELR1, KDM2A, KDM5A, KIAA0040, KIDINS220, KIF1B, KIF5B, KLF3, KLF6, KLHL8, KPNA4, KRAS, KRCC1, LAPTM5, LASP1, LDHA, LGALS3, LILRA5, LIMK2, LIMS1, LIN7A, LLPH, LMAN2, LMNB1, LMO2, LMO4, LNPEP, LPGAT1, LRRFIP1, LRRFIP2, LRRK2, LTB4R, LTN1, LYST, MACF1, MACROH2A1, MAFG, MAN1A1, MAP2K3, MAP3K1, MAP4K4, MAPK1IP1L, MAPKAPK2, MAPRE1, MARK2, MARK3, MAT2B, MBD2, MBNL1, MDM2, MED30, MEF2A, MEGF9, MFF, MGAM, MGAT1, MGAT4A, MGRN1, MID1IP1, MIDN, MIER1, MKRN1, MLF2, MMADHC, MME, MMP25, MMP9, MPPE1, MRPL20, MRPL51, MRPL52, MRPS18C, MRPS21, MRPS34, MSL1, MSN, MSRA, MTF1, MTIF3, MTPN, MXI1, MYADM, MYCBP, MYCBP2, MYH9, NAA38, NAP1L4, NBEAL2, NCF4, NCK2, NCKAP1L, NCSTN, NDUFA1, NDUFB3, NDUFB7, NDUFS1, NDUFS2, NFE2, NFIL3, NFKB1, NHERF1, NINJ1, NIPBL, NOL7, NONO, NOP10, NPTN, NR3C1, NSD1, NSUN5, NUDT3, NUMB, NUP50, OCIAD1, ORAI1, OSBPL8, OST4, OSTF1, PACS1, PACSIN2, PAFAH1B1, PAG1, PAIP2, PAK1, PAPOLA, PARK7, PARP4, PBXIP1, PCBP2, PCF11, PDCD10, PDCD6IP, PDIA6, PDXK, PFDN5, PGGT1B, PGM2, PHC2, PHF20L1, PHF5A, PIK3CA, PIK3R1, PILRA, PIM3, PIP4K2A, PLAUR, PLBD1, PLEKHA3, PLEKHM1, PLSCR1, PLXNC1, POLR2A, POLR2F, POLR2J, POM121C, POMP, PPIP5K2, PPM1A, PPP1CA, PPP1R10, PPP2R3C, PPP2R5A, PPP2R5C, PPP4C, PRAM1, PRDX5, PRELID1, PREX1, PRKCD, PRKCSH, PRP4K, PRPF38A, PRPF38B, PSAP, PSMA4, PSMB1, PSMB3, PSMB4, PSMC6, PSMD1, PSMD12, PSMD13, PSMD2, PSMD6, PSMD8, PSTPIP1, PSTPIP2, PTAFR, PTBP1, PTK2B, PTPN1, PTPN12, PTPN6, PTPRE, PTPRJ, PTTG1IP, PUM1, PXK, PXN, PYCARD, QKI, QPCT, QSOX1, RAB27A, RAB2A, RAB6A, RAB7A, RAB8B, RAC1, RAE1, RALB, RALGAPA2, RANBP2, RAP1A, RAP1B, RAP2B, RAP2C, RARA, RASA2, RASSF2, RASSF5, RB1, RBBP4, RBIS, RBM22, RBM3, RBM39, RCOR1, RCSD1, REL, RER1, RERE, RGS14, RGS19, RHBDF2, RHEB, RIN3, RIOK3, RMI1, RMND5A, RNASET2, RNF10, RNF144B, RNF145, RNF24, RNF44, RNF7, RNPEPL1, ROCK1, ROMO1, RP2, RPL38, RPL41, RPS26, RPS27L, RPS6KA1, RPS6KA3, RRBP1, RSBN1L, RSL24D1, RTN4, RUNX1, S100A10, SAMSN1, SAR1A, SASH3, SBNO2, SCAMP2, SCAND1, SDF4, SDHC, SEC11A, SEC14L1, SEC61G, SEC63, SELPLG, SERF2, SERINC1, SERP1, SET, SETX, SF3B2, SF3B5, SFT2D1, SFXN1, SH3BGRL, SH3BP5, SH3KBP1, SIGLEC10, SIPA1, SIRPA, SKAP2, SLC12A6, SLC22A15, SLC25A11, SLC25A40, SLC25A5, SLC38A2, SLC40A1, SLC44A2, SLC6A6, SLC75A1, SLCO3A1, SMARCA2, SMARCA5, SMC1A, SMCHD1, SMCR8, SMNDC1, SNRNP200, SNRPB, SNRPB2, SNRPG, SNX10, SOCS3, SON, SORT1, SOS2, SPG21, SPPL2A, SPTAN1, SPTBN1, SPTLC2, SRP14, SRRM1, SRRM2, SRSF4, SRSF5, SSR2, SSR3, STAG2, STAT1, STAT3, STAT5A, STAT5B, STAT6, STEAP4, STK24, STK38, STK4, STRN, STT3B, STUB1, STXBP5, SUB1, SULT1A1, SUN2, SUPT6H, SVIL, SYF2, SYNE1, TACC1, TADA3, TAF10, TAOK3, TAPBP, TAX1BP1, TBCA, TBL1XR1, TBXAS1, TCF7L2, TDG, TES, TESC, TFEB, TGFB1, TGFBR1, TGOLN2, TIMM8B, TIMP1, TIMP2, TLE3, TLK1, TM2D1, TM9SF2, TMBIM6, TMCO1, TMED10, TMEM11, TMEM127, TMEM167A, TMEM167B, TMEM33, TMEM50A, TMEM59, TMEM87A, TNFAIP8, TNFRSF1A, TNPO1, TNPO3, TNRC6B, TOB1, TOMM20, TOP2B, TOPBP1, TOR1A, TPD52L2, TPM3, TPM4, TPRG1L, TPST2, TRA2B, TRADD, TRAM1, TRAPPC10, TRIB1, TRIP12, TRMT112, TSPAN14, TSPAN2, TSTD1, TTC1, TUBA1B, TUBGCP2, TUFM, TXN, TXNDC17, TXNRD1, UBA1, UBA52, UBB, UBC, UBE2B, UBE2I, UBE2K, UBE2M, UBE4A, UBL5, UBLCP1, UBN1, UBR4, UBR5, UFC1, UGP2, UPF2, UQCR11, UQCRFS1, UQCRQ, USF2, USP16, USP3, USP34, USP7, USP8, USP9X, UTRN, UXT, VAPA, VASP, VCP, VPS4B, VTA1, WAC, WASF2, WBP4, WDR1, WIPF1, WIPF2, WNK1, XPO1, XPO6, XRCC5, XRN2, YME1L1, YPEL3, YPEL5, YTHDC1, YWHAZ, YY1, ZBED11, ZBTB7A, ZBTB7B, ZC3H13, ZC3H15, ZDHHC7, ZFAND5, ZFAND6, ZMAT2, ZNF148, ZNF217, ZNF281, ZNF292, ZNF622, ZNHIT1, ZRANB2, ZSWIM6, ZYX
Column: 41591_2021_1576_MOESM8_ESM.xlsx-Fig2e_-_E2F4_808g-SCENIC-predicted_targetome_for_E2F4_808g
Caption: IFI6 and anti-viral signaling, such as RSAD2 and STAT1 (Fig. 2d and Supplementary Table **7**)  SCENIC-predicted targetomes and their Gene Ontology analysis for TFs displayed in Fig. 2

Genes (10): BCL6, CREB5, LCP1, NUMB, PLXNC1, PXN, RNF24, SELPLG, STAT5B, TBC1D14
Column: 41591_2021_1576_MOESM8_ESM.xlsx-Fig2f_-_STAT5B_10g-SCENIC-predicted_targetome_for_STAT5B_10g
Caption: IFI6 and anti-viral signaling, such as RSAD2 and STAT1 (Fig. 2d and Supplementary Table **7**)  SCENIC-predicted targetomes and their Gene Ontology analysis for TFs displayed in Fig. 2

Genes (508): AAK1, ACSL1, ACSL4, ACTB, ACTN4, ADAM8, ADAR, ADD1, ADGRE2, AGFG1, AGTPBP1, AIF1, AKAP13, AKAP9, AKNA, ALOX5, ALOX5AP, ALPK1, ALPL, ANKRD11, ANKRD12, ANP32A, APC, APOBR, APOL6, ARG1, ARGLU1, ARHGAP25, ARHGAP26, ARHGAP30, ARHGEF2, ARID1A, ARID1B, ARID4A, ARL6IP5, ARPC5, ASPH, ATF6, ATG12, ATG16L2, ATP11B, ATP5F1E, ATRX, B2M, B4GALT5, BASP1, BAZ2B, BCL6, BCLAF1, BID, BIN2, BLTP1, BOD1L1, BPTF, BRD4, BRI3, BST1, BTG1, CALM1, CALM2, CAMP, CAP1, CARD16, CAST, CBL, CBX3, CCDC186, CCNG2, CD177, CD46, CD55, CD63, CD82, CDA, CDC42EP3, CDK5RAP2, CDV3, CEBPB, CEP19, CEP350, CEP63, CHD4, CHMP3, CKAP4, CKLF, CLEC12A, CLEC2B, CLEC4E, CMIP, CMTM2, CPEB4, CPQ, CR1, CRISPLD2, CSF2RA, CSF3R, CSGALNACT2, CST3, CST7, CSTA, CTBS, CTSS, CWC25, CYB5R4, CYBB, CYP1B1, CYP4F3, CYSTM1, DCP2, DDX17, DDX3X, DDX5, DEK, DENND3, DHRS7, DIAPH1, DICER1, DMXL2, DNAJA1, DNAJB14, DOCK2, DOCK5, DOCK8, DOK3, DPYD, DUSP1, DYNC1LI1, DYNLT1, E2F3, ECE1, EIF2AK2, EMB, ENTPD1, EP300, EPB41, EPSTI1, ERGIC1, EVI2A, FAM107B, FAM133B, FAM53C, FAR1, FAU, FCER1G, FCGR2A, FCGR3B, FGD4, FGL2, FGR, FKBP5, FMNL1, FNBP1, FOS, FOXO3, FTH1, FTL, GABARAP, GADD45A, GAPDH, GAPT, GAS7, GBP1, GBP2, GBP5, GCA, GLT1D1, GMFG, GNB2, GPCPD1, GRB2, GRK2, GRN, GSN, H3-3A, H3-3B, H4C3, HCLS1, HIF1A, HLA-A, HLA-B, HLA-E, HMGB2, HMGN2, HNRNPA2B1, HSPA6, IDI1, IFI44L, IFIH1, IFIT1, IFIT2, IFIT3, IFITM1, IFITM2, IFITM3, IGSF6, IKZF1, IL13RA1, IL17RA, IL18R1, IL18RAP, IL1R2, IL1RN, INPP5D, IQGAP1, IQSEC1, IRAK3, IRF1, IRF9, ISG15, IST1, ITGAL, ITGAX, ITM2B, JCHAIN, JPT1, JUNB, KDM2A, KDM4B, KDM6B, KDM7A, KIDINS220, KLF13, KLF3, KLF7, KLHL2, KMT2C, LAMTOR4, LDHA, LILRA5, LILRB2, LILRB3, LIN7A, LITAF, LNPEP, LPIN2, LRRC25, LRRK2, LST1, LTB, LY6E, LY96, LYST, LYZ, MACF1, MACROH2A1, MAP3K3, MAPK1, MARCKS, MBNL1, MBP, MCTP2, MDM2, ME2, MED13, MED13L, MEF2A, MEFV, MGAM, MIDN, MMP25, MNDA, MORF4L1, MPPE1, MSRB2, MT-ATP6, MT-CO2, MT-CO3, MT-CYB, MT-ND1, MT-ND2, MT-ND3, MT-ND4, MT2A, MTPN, MX1, MXD1, MYH9, MYL12A, MYL6, MYO1F, N4BP2L2, NABP1, NAIP, NAMPT, NBN, NCF1, NCKAP1L, NCOA2, NCOA3, NEDD9, NFIL3, NFKBIA, NIN, NIPBL, NKTR, NLRP1, NOP10, NR3C1, NSD1, NUFIP2, NUMB, NUP50, OAZ1, OGFRL1, ORAI2, PAG1, PAK1, PAK2, PARP14, PBX2, PDZD8, PECAM1, PELI1, PET100, PILRA, PLCG2, PLCL2, PLEK, PLK3, PNISR, PPDPF, PPIB, PPIG, PPT1, PRDM2, PREX1, PROK2, PRPF40A, PRRC2C, PRRG4, PSAP, PSMA7, PSMB9, PSME1, PTAFR, PTBP3, PTK2B, PTMA, PTPN12, PTPRE, PYGL, QKI, QPCT, R3HDM2, RAB8B, RALBP1, RASSF2, RASSF3, RB1CC1, RBM23, RBM33, RBM39, RBP7, RBPJ, RC3H1, REL, RESF1, RGS18, RILPL2, RIOK3, RIPOR2, RNF10, RNF144B, RNF145, RNF213, ROCK1, RPL10, RPL13, RPL18A, RPL29, RPL3, RPL7A, RPLP1, RPS12, RPS18, RPS2, RPS28, RPS4X, RPS5, RPS6KA3, RPSA, RSAD2, RSRC2, RTF1, S100A11, S100A12, S100A4, S100A6, S100A8, S100P, SAMD9L, SAMSN1, SAT1, SCAF11, SELENOK, SELL, SEMA4A, SEMA4D, SENP6, SERPINB1, SETD2, SF1, SF3B1, SF3B2, SH3BGRL, SH3BP5, SH3KBP1, SHISA5, SHOC2, SKAP2, SLC11A1, SLC12A6, SLC25A37, SLC2A3, SLC8A1, SLCO3A1, SLK, SLPI, SMAP2, SMCHD1, SMIM26, SNRK, SOCS3, SON, SORL1, SORT1, SOS2, SPAG9, SPEN, SPTLC2, SQSTM1, SRGN, SRRM2, SSH2, ST8SIA4, STAT1, STAT3, STEAP4, STK10, STK17A, STK17B, STXBP5, SYK, SYNE1, TANK, TAOK1, TAOK3, TBXAS1, TES, TGOLN2, TLN1, TLR2, TLR4, TLR6, TMA7, TMEM123, TMEM154, TMEM33, TMOD3, TMSB10, TMSB4X, TMX4, TNFAIP2, TNFRSF1B, TNFSF10, TNFSF13B, TNIP1, TNRC6B, TPI1, TPM3, TPR, TRANK1, TRIM38, TRIM56, TSC22D3, TSC22D4, TUBA1A, TUT7, TXN, TXNIP, TYMP, TYROBP, UBA52, UBE2H, UBL5, ULK1, UPF2, USP10, USP15, USP4, USP8, VAPA, VASP, VMP1, VPS4B, VSIR, XAF1, YME1L1, YPEL3, YTHDC1, YWHAH, YY1, ZDHHC20, ZEB2, ZFAND3, ZNF106, ZNF638, ZNF652
Column: 41591_2021_1576_MOESM7_ESM.xlsx-Sheet1-Unnamed_1
Caption: comparing 72 pre-dexamethasone (51 male and 21 female) versus 1,581 post-dexamethasone (1,013 male and 5**6**)  Sexually dimorphic neutrophil DEGs in patients with COVID-19 treated with dexamethasone relative to non-dexamethasone COVID-19 controls at t1 after ICU admission. Reported are neutrophil transcriptome modulated by dexamethasone in both sexes (columns B–G), in males alone (columns I–N) and in females alone (columns P–S). P values were calculated using two-sided t-tests adjusted with Bonferroni correction for multiple comparisons

Genes (363): ABHD5, ACOX1, ACTG1, ACTN1, AGO4, AKIRIN1, AMD1, ANKRD13D, AP1G1, APAF1, APLP2, APMAP, ARHGAP45, ARID3A, ARL6IP1, ARMH1, ARPC3, ASAP1, ATF7IP, ATM, ATP5IF1, ATP6V1B2, ATP6V1C1, AVL9, B4GALT4, BAP1, BAZ1A, BBX, BEST1, BICD2, BLTP3B, BRAF, BTN2A1, BTN3A1, BTN3A2, BUD31, C18orf32, C19orf38, C3AR1, C5AR1, C5AR2, C9orf72, CA4, CACUL1, CAMKK2, CASP4, CCDC88B, CCPG1, CD300A, CD48, CD53, CD58, CEP170, CFD, CFLAR, CHD7, CHURC1, CIRSR, CLK1, CNTNAP3, COPA, CORO1A, CPNE3, CREB5, CREBBP, CREBRF, CRK, CSTB, CTSC, CUX1, CXCR1, CXCR2, CYTH1, DDIT3, DDX6, DDX60, DEGS1, DGKD, DGKH, DNAH17, DTX2, DTX3L, DYRK1A, DYSF, EDEM3, EGR1, EIF2S2, EIF4E3, ERBIN, EVI2B, EZH1, FAM120A, FAM217B, FAM8A1, FBXL5, FBXO38, FCGR1A, FGD3, FKBP1A, FLI1, FPR1, GALNT3, GATAD2A, GCC2, GIT2, GLRX, GMCL1, GNAS, GNG5, GOLGB1, GRAMD1A, GRINA, H1-2, HAPSTR1, HBA2, HBB, HECA, HLA-C, HNRNPC, HNRNPH3, HOOK3, HSP90B1, IGF2R, IGLL5, IL16, IL6R, INTS12, ITPK1, ITPR2, ITPRIP, ITSN2, IVNS1ABP, JAK2, JAK3, JMJD6, KCNE1, KIAA0040, KIF1B, KLF6, KLF9, KMT2E, KPNB1, LAMP2, LAP3, LARP7, LAT2, LBR, LCP2, LILRA2, LILRB4, LMO4, LONP2, LPGAT1, LRCH4, LRP10, LTA4H, LYN, MANSC1, MAP2K6, MAP3K1, MAP3K2, MAP3K5, MAP4K4, MAPK14, MARF1, MARK3, MAX, MBD4, MBD5, MCTP1, MED29, MEGF9, MFSD1, MGRN1, MIER1, MKLN1, MLKL, MMP9, MOSPD2, MSL1, MTF1, MTHFS, MTMR3, MX2, MYADM, MYL12B, MYO9B, MZB1, NADK, NAGK, NBEAL2, NBR1, NCF2, NCOA1, NFAT5, NFKB1, NHERF1, NHSL2, NLRC5, NLRP12, NMI, NPEPL1, NQO2, NRBF2, NSD3, OAS1, OAS3, OSBPL11, OSBPL2, OXSR1, P2RX1, PADI4, PAIP2, PARP8, PARP9, PCMTD1, PCNX1, PFKFB2, PFKFB3, PFKFB4, PFN1, PGD, PGLYRP1, PGS1, PHC2, PHF12, PHF20L1, PHIP, PIAS1, PIP4P2, PLAC8, PLBD1, PLXDC2, PNRC1, PNRC2, POLR2A, POMP, POR, PPP1R10, PPP1R12A, PPP1R12B, PPP1R18, PPP2R3C, PPP2R5A, PPP3CA, PRPF38B, PTEN, PTPRA, PXK, RAB11FIP1, RAB14, RAB8A, RAD21, RAF1, RALGAPA2, RASGRP4, RBM5, REPS2, RETN, RFLNB, RGS19, RGS2, RICTOR, RIN3, RIPK1, RNF149, RNF166, RNF24, RPL28, RPL30, RPL39, RPS13, RPS3, RPS3A, RPS9, RSBN1L, RSF1, RTN3, SAMD8, SERF2, SH3BGRL3, SH3BP2, SIPA1L2, SLA, SLC44A2, SLC66A3, SLC71A2, SLC9D1, SLU7, SMG1, SMG5, SMIM14, SMNDC1, SNX27, SOD2, SP100, SP3, SPG11, SPOPL, SRSF4, STAG2, STK38, STK4, STX3, SULT1A1, SUZ12, SVIL, SVIP, SYF2, TACC1, TAGLN2, TBC1D1, TCF4, TLE3, TMCC3, TMED5, TMEM140, TMEM50A, TNFAIP8, TNFSF14, TNPO3, TOR1AIP2, TPT1, TRAF3IP3, TRAPPC5, TRIM25, TRIQK, TSPAN14, TUT4, UBN1, UBR2, UBXN7, UPP1, USP3, VCL, VCP, VEZF1, VPS13B, VPS13D, WAC, WAS, WASHC4, WDFY3, WDR26, WIPF1, WSB1, XPO6, XRCC5, YAF2, YIPF4, ZCCHC2, ZDHHC19, ZFC3H1, ZFP36L2, ZHX2, ZMAT2, ZNF148, ZNF207, ZNF33A, ZNF394, ZNF429, ZNF516, ZNF839
Column: 41591_2021_1576_MOESM7_ESM.xlsx-Sheet1-Unnamed_8

Genes (493): ABCG1, ABHD2, ABI1, ABTB1, ACIN1, ACTR2, ADAM10, ADAM17, ADIPOR1, AFF4, ANAPC16, ANKRD13A, ANKRD22, ANKRD44, ANTXR2, ANXA1, ANXA5, ANXA7, AP3S1, AP5B1, APBB1IP, ARF1, ARF5, ARHGAP15, ARHGAP27, ARHGDIB, ARHGEF1, ARHGEF40, ARID4B, ARLN, ARPC1B, ATG3, ATP11A, ATP5F1D, ATP5ME, ATP5MJ, ATP5PD, ATP6V0E1, ATP6V1A, BAZ2A, BCAP31, BCL2A1, BCL3, BIRC3, BNIP2, BNIP3L, BTG2, BZW1, C11orf58, C1orf162, C1orf56, C6orf62, CALHM6, CAMK1D, CAPZB, CARS2, CASP1, CBX1, CCND3, CCNK, CCNL1, CD14, CD37, CD74, CD93, CDC123, CDC42SE1, CDC50A, CDK12, CDKN1B, CDKN2D, CEACAM3, CEBPD, CELF1, CELF2, CERT1, CHIC2, CHMP4B, CHPT1, CIMAP1B, CIRBP, CLIP1, CMTM6, CNOT1, COQ7, COTL1, CPD, CPPED1, CRLF3, CSDE1, CSNK1D, CTSD, CXCL16, CXCL8, CYBA, CYLD, CYRIA, CYTH4, DAD1, DAPP1, DDX46, DDX60L, DEFA3, DENND10, DGAT2, DIAPH2, DNAJA2, DNAJB6, DOCK11, DPEP2, DSC2, DUSP6, EAPP, EHBP1L1, EIF1, EIF5, ELOB, EML4, EMP3, ENO1, ENY2, ETS2, EXOC1, EXOC6, FAM111A, FAM91A1, FBRS, FCN1, FFAR2, FLOT2, FNIP1, FOXP1, FRMD4B, FYB1, G0S2, G6PD, GBP4, GDI2, GGNBP2, GHITM, GLIPR1, GLIPR2, GLUL, GNA13, GNAI2, GNAI3, GNAQ, GNG10, GNG2, GOLM2, GPR155, GPR65, GSTK1, GSTO1, GUK1, H1-4, H2AC6, H2AZ1, H2AZ2, HACD4, HCK, HERC5, HIPK1, HIPK3, HLA-F, HMGB1, HMGN1, HNRNPA3, HNRNPD, HNRNPDL, HNRNPU, HPGD, HRH2, HSD17B11, HSP90AA1, ICAM1, IER2, IFI44, IFI6, IFIT5, IFNGR1, IFRD1, IGF1R, IK, IL1B, IL1RAP, IL4R, IMPA2, IQGAP2, IRF2BPL, IRF7, IRS2, ISCU, ISG20, ITCH, ITGB2, ITPRID2, JADE1, JAML, JDP2, KANSL1, KAT6A, KATNBL1, KCNJ2, KIAA0232, KPNA4, LACTB, LAPTM4A, LIMK2, LMNB1, LPCAT2, LRG1, LRRFIP1, LYPLA1, LYSMD2, MAN2A2, MAP1LC3B, MARK2, MBD2, MBOAT2, MBOAT7, MCEMP1, MICU1, MITD1, MKNK1, MKNK2, MPHOSPH8, MPP1, MPZL1, MSL3, MSN, MSRB1, MT-CO1, MT-ND4L, MT-ND5, MTIF3, MYCBP2, MYLIP, NARF, NCOA4, NCOR1, NDE1, NDUFA1, NDUFB1, NDUFB3, NDUFS5, NEDD8, NFE2L2, NFKB2, NFKBID, NFKBIZ, NIBAN1, NICOL1, NINJ1, NPC2, NPEPPS, NPTN, NRDC, NT5C3A, NUDT16, NUDT5, NUP153, NUP214, OASL, OGA, OLAH, OS9, OSBPL1A, OTULIN, P2RY14, PABPC1, PAFAH1B2, PARP4, PARVG, PCBP2, PCGF5, PDCD10, PDCD4, PDE4B, PGK1, PHACTR1, PHF20, PHF21A, PITPNA, PJA2, PKN2, PLAAT4, PLAUR, PLEKHA2, PLEKHG3, PLEKHO1, PLSCR1, PLXNC1, PNN, POU2F2, PPCS, PPIP5K2, PPP1CB, PPP1R15A, PPP2R5C, PPP4R3A, PRKAR1A, PRKDC, PRMT2, PRMT2IP, PSMD4, PSME2, PSTPIP2, PTGER4, PTGS2, PTPN1, PTPN6, PTPRC, PTPRJ, PTPRN2, R3HDM4, RAB1B, RAB2A, RAB31, RAB5A, RAB7A, RABAC1, RAD23B, RALB, RAP1A, RAP1B, RASGRP2, RASSF5, RBL2, RBM25, RBM8A, RELT, RER1, RERE, RGL4, RHBDF2, RHOA, RHOQ, RHOT1, RIGI, RNF13, RNF130, RNF169, RPL11, RPL12, RPL13A, RPL15, RPL18, RPL19, RPL21, RPL22, RPL23, RPL23A, RPL24, RPL26, RPL27A, RPL31, RPL32, RPL35A, RPL36, RPL37A, RPL38, RPL41, RPL5, RPL6, RPL7, RPL8, RPLP0, RPS11, RPS15, RPS16, RPS19, RPS20, RPS21, RPS25, RPS26, RPS27, RPS27A, RPS29, RPS6, RPS7, RPS8, RSBN1, RXRA, RYBP, S100A9, SAFB, SAMD9, SAMHD1, SAP30, SBF2, SCLT1, SDCBP, SELENOT, SERINC3, SERP1, SERPINA1, SET, SFPQ, SGK1, SH3GLB1, SHKBP1, SIGLEC10, SIPA1L1, SIRPA, SIRPB1, SKP1, SLC15A4, SLC25A3, SLC40A1, SLC43A2, SLC6A6, SMARCA5, SNW1, SNX3, SNX6, SPCS1, SPCS3, SRP14, SRRM1, SRSF5, ST13, STMP1, STX7, STXBP2, SULF2, SULT1B1, SYAP1, SYNE2, TAF7, TALDO1, TBCA, TBL1X, TCF25, TET2, TGFB1, TGFBR2, THEMIS2, THRAP3, TIMP1, TLR1, TLR5, TLR8, TMEM165, TMEM167A, TMEM91, TNFAIP3, TNFAIP6, TOP1, TPM4, TRA2B, TRAPPC1, TREM1, TRIB1, TRIM22, TRIM8, TRIP12, TSPO, TXNDC17, TZMP1, UBALD2, UBE2L6, UBE2R2, UBL3, UBXN4, UQCR11, USP32, USP34, USP9X, UTRN, VCPIP1, VIM, VNN2, VPS28, VPS8, WARS1, WASF2, WDR82, WNK1, WTAP, XIAP, XRN1, XRN2, YBX1, ZC3H15, ZDHHC18, ZFP36, ZMYM2, ZNF217, ZNF281, ZNF292, ZNHIT1, ZYX
Column: 41591_2021_1576_MOESM7_ESM.xlsx-Sheet1-Unnamed_15

Genes (23): AGT, B2M, C2, C6, CBLL2, CENPQ, CLU, CRP, F12, GNAT1, GORAB, HABP2, HBA1, KLKB1, LBP, MPEG1, ORM1, ORM2, RASEF, SELENOP, SERPINA3, SERPINF2, TTC32
Column: 41591_2021_1576_MOESM4_ESM.xlsx-Adj_Pvalue-Protein
Caption: t2 to six dexamethasone-treated COVID-19 ARDS (n = 6 at t1 and n = **3**)  Targeted list of shotgun proteomics comparing (1) COVID-19 and bacterial ARDS serum or (2) COVID-19 and dexamethasone-treated patients. Tab 1 lists proteins that are significantly different (adjusted P < 0.05), and tab 2 lists the proteins that fall outside of the interquartile range (IQR) (the IQR is listed for each comparison). P values were determined using a linear mixed-effects model with empirical Bayes moderation as implemented in the MSstatsTMT package. Multiple comparisons were corrected using the Benjamini–Hochberg approach

Genes (62): ACAA2, ADIPOQ, ATF3, BZW1, C4B, CCDC172, CCDC25, CD5L, CHL1, CRMP1, CRP, CTR9, DGKZ, EEA1, EFCAB6, ETAA1, EXOSC10, F13A1, GNA11, GORAB, HSD17B7, IPO5, KDM5B, KERA, KIF18A, KIF20A, KIF4A, LEUTX, MAP4K2, MED7, MPEG1, NDRG2, NIN, NR1D2, PACS2, PAK3, PDLIM5, PGM2L1, PKHD1, PLEC, POLR1A, PXDNL, RALGAPA1, RMP64, ROCK1, RPGRIP1, S100A8, SERPINA1, SIK2, SMC1B, SPATA24, SSH1, SUMO1, SUPT20H, TDG, TENM1, TPT1, TTC32, TUBB8, UBR2, UGT2B17, ULK4
Column: 41591_2021_1576_MOESM4_ESM.xlsx-IQR-Protein

Genes (90): B2M, BST2, BTG1, BTN3A2, C1orf56, CCL3L1, CD160, CD48, CD74, CD8B, CMC1, CMPK2, DYNLL1, EIF2AK2, EMB, ETS1, FKBP1A, FKBP5, FTH1, GPR183, H2AC20, H4C3, HINT1, HLA-C, HLA-DQA2, HSPA8, HSPB1, IFI44L, IFI6, IFIT1, IFIT3, IFITM1, IFITM2, IL32, IRF1, IRF7, ISG15, ITGB1, KLRB1, KLRD1, KLRF1, LDHB, LTB, MRPS6, MT-ATP6, MT-ATP8, MT-ND4L, MT-ND5, MT2A, MX1, MYC, NCOR2, NME2, NOSIP, OAS1, PDCD4, PLCG2, PLSCR1, PPDPF, PRMT2, PSMA2, PSME1, RBL2, RNASEK, RPL17, RPL27A, RPL36A, RPS10, RPS17, RPS21, RPS26, RPS29, RPS3A, RPS4X, RPS4Y1, RSAD2, S100A11, S100A8, S100A9, SELL, STAT1, TCF7, TIGIT, TXNIP, UBE2L6, UBE2V1, UCP2, VAMP5, XAF1, XCL2
Column: 41591_2021_1576_MOESM6_ESM.xlsx-72_Hours-Unnamed_0
Caption: the RECOVERY trial reported that the benefit was greatest in the most severely affected patients1**5**  Consensus DEGs in each major cell type in patients with COVID-19 treated with dexamethasone relative to non-dexamethasone COVID-19 controls t1 and t2 after ICU admission. Reported are average logFC of DEGs comparing patients with dexamethasone at t1 (columns C10–C15) and t2 (columns A10, A12 and A14) to non-dexamethasone-treated COVID-19 controls

Genes (49): ADGRE2, ANKRD11, ANP32A, ARHGAP26, B2M, BIN2, CEP350, CLEC12A, CSF3R, CST7, DDX5, DENND3, DPYD, ECE1, ENTPD1, FCGR3B, FNBP1, FTH1, FTL, H3-3A, HNRNPA2B1, IFITM1, IFITM2, IGSF6, IL18R1, IL1R2, IRAK3, LILRB2, LILRB3, LST1, MBNL1, NIN, NOP10, PLCG2, RIPOR2, RNF145, RNF213, ROCK1, S100A11, S100A4, S100A6, SMAP2, SRGN, SRRM2, SSH2, TAOK3, TGOLN2, TPM3, TXN
Column: 41591_2021_1576_MOESM6_ESM.xlsx-72_Hours-Unnamed_9

Genes (120): ACTB, ANXA1, ARGLU1, ATP6V0E1, B2M, BST2, BTN3A2, C1orf162, C1orf56, CALR, CARD16, CCNI, CCR7, CD48, CD69, CD7, CISH, COMMD6, CORO1B, DDX3Y, DOK2, EEF2, EIF1AY, EIF2AK2, EIF4A2, ETS1, FAM89B, FKBP5, FTH1, FXYD5, GIMAP2, GIMAP4, GNLY, GZMA, GZMM, H1-2, H1-3, H2AC20, H4C3, HINT1, HLA-A, HLA-C, HMGB1, HMGB2, HNRNPA1, HOPX, HSP90AA1, HSPA1A, HSPA8, HSPB1, IFI44, IFI44L, IFI6, IFIT1, IFIT3, IFITM1, IFITM2, IFITM3, IL7R, ISG15, ITM2B, JUND, KLRB1, LDHB, LPAR6, LRRC75A, LTB, MT-ATP6, MT-CO1, MT-CO3, MT-ND1, MT-ND2, MT-ND3, MX1, MX2, MYC, MYL6, NCOR2, NME2, OAS1, PIK3IP1, PLAAT4, PLAC8, PLCG2, PLSCR1, RAC2, RBM3, RGCC, RPL17, RPL36A, RPL39, RPS10, RPS17, RPS26, RPS29, RPS4X, RPS4Y1, S100A10, S100A11, S100A12, S100A4, S100A6, S100A8, S100A9, SELL, SERF2, SIRAL2, SMDT1, STAT1, TCF7, TMSB4X, TNFSF10, TXK, TXNIP, TYROBP, UBB, UBE2L6, UTY, VIM, XAF1
Column: 41591_2021_1576_MOESM6_ESM.xlsx-72_Hours-Unnamed_18

Genes (141): ACTB, AFF3, AIM2, ALOX5AP, ATP6V0E1, B2M, BIRC3, BTG1, C16orf54, C1orf56, CALHM6, CCL5, CCR7, CD3E, CD40, CD47, CD48, CD52, CD74, CD79A, COMMD6, DCK, DDX3Y, DUSP1, EEF1A1, EEF1B2, EIF1AY, EVI2B, EVL, FCER2, FCMR, FCRL1, FKBP5, FTH1, GNLY, GPSM3, H1-4, H2AC20, H4C3, HLA-A, HLA-C, HLA-DMA, HLA-DOB, HLA-DPA1, HLA-DPB1, HLA-DQA2, HLA-DQB1, HLA-DRA, HLA-DRB1, HLA-DRB5, HNRNPA1, HOPX, HVCN1, ID3, IFI27, IFI44L, IFI6, IFIT3, IFITM1, IFITM2, IFITM3, IKZF1, IL32, IL4R, IL7R, IRF1, IRF8, ISG15, ITM2B, KLF2, KLF6, LAPTM5, LIMD2, LST1, LTB, MARCKSL1, MIF, MNDA, MT-ATP8, MT-ND6, MTSS1, MX1, MYL12A, MYL12B, NACA, NCK2, NCOR2, NCR3, NKG7, NME2, OSTF1, PCDH9, PFDN5, PLAC8, PLCG2, PLEKHA1, PRKCB, PSMA2, RNASE6, RNASEK, RPL10, RPL17, RPL36A, RPL8, RPS10, RPS12, RPS13, RPS17, RPS29, RPS3A, RPS4X, RPS4Y1, RRBP1, RSRP1, S100A11, S100A12, S100A4, S100A8, S100A9, SAT1, SELL, SH3BGRL3, SMIM14, SNX2, SNX3, SRGN, STK17A, STX7, TAGAP, TCL1A, TIMM10, TLE5, TMSB4X, TPT1, TRAF5, TSPAN13, TXNIP, TYROBP, UBA52, UCP2, XAF1
Column: 41591_2021_1576_MOESM6_ESM.xlsx-72_Hours-Unnamed_27

Genes (35): ANXA2, AREG, B2M, CD48, CES1, CRIP1, CXCL8, EPSTI1, FTH1, HINT1, HLA-DRB5, IFI44L, IFI6, IL1R2, IL32, LITAF, LY6E, MYL12A, NACA, NDUFC2, OAS3, PIM1, PLCG2, RPL17, RPS10, RPS13, RPS21, RPS29, RPS3A, RPS4X, SUMO2, TMEM176A, TMEM176B, TXNIP, VNN2
Column: 41591_2021_1576_MOESM6_ESM.xlsx-72_Hours-Unnamed_36

Genes (19): B2M, CRIP1, H1-3, H4C3, IFITM1, IFITM3, KLRB1, NKG7, PLCG2, RPL27A, RPL37A, RPS10, RPS21, RPS27, RPS29, RPS4Y1, S100A9, TXNIP, TYROBP
Column: 41591_2021_1576_MOESM6_ESM.xlsx-72_Hours-Unnamed_63

Genes (24): CCL3L1, CD52, CRIP1, DDIT4, HLA-B, HLA-DRB1, HLA-DRB5, IFITM1, ITGB1, MIF, MT-ATP6, MT-CO1, MT-CO3, MT-CYB, MT-ND4, MT-ND5, RPL36A, RPS17, RPS26, RPS4Y1, S100A12, S100A8, S100A9, ZNF683
Column: 41591_2021_1576_MOESM6_ESM.xlsx-7_Days-Unnamed_0

Genes (18): AIF1, CD177, CLEC2B, FOLR3, FTH1, FTL, H3-3A, HPGD, IFITM1, IFITM3, LY6E, MT-CO3, MYL12A, PLAC8, S100A8, S100A9, STXBP2, ZDHHC19
Column: 41591_2021_1576_MOESM6_ESM.xlsx-7_Days-Unnamed_6

Genes (27): CLIC1, CRIP1, CSF3R, FAM13A, GIMAP4, IFI44L, IFITM1, IL32, ISG15, LGALS1, MIF, MNDA, MT-ATP6, MT-CO1, MT-ND3, MT-ND5, MYL6, PLCG2, RPS17, RPS26, RPS4Y1, S100A11, S100A12, S100A4, S100A8, S100A9, SAT1
Column: 41591_2021_1576_MOESM6_ESM.xlsx-7_Days-Unnamed_12

Genes (16): CRIP1, EIF1AY, HLA-C, HLA-DRB5, IFITM1, MIF, MT-ATP6, MT-CO1, MT-CO3, MT-CYB, MT-ND4, RPL27A, RPS17, RPS26, RPS4Y1, S100A8
Column: 41591_2021_1576_MOESM6_ESM.xlsx-7_Days-Unnamed_18

Genes (8): CD3E, CRIP1, IFITM1, MIF, MYOM2, RPS4Y1, S100A8, S100A9
Column: 41591_2021_1576_MOESM6_ESM.xlsx-7_Days-Unnamed_42

Genes (512): A1BG, ABHD17A, ABI3, ACAA2, ACTB, ACTN4, ACTR3, ADD3, ADGRE5, ADGRG1, ADRB2, AIF1, AKNA, ALOX5AP, ANKRD11, ANXA1, ANXA2, AOAH, APBB1IP, APMAP, APOBEC3C, APOBEC3G, ARAP2, AREG, ARF5, ARHGAP25, ARHGAP30, ARID1B, ARL4C, ARPC2, ARPC3, ARPC4, ARPC5L, ATP5F1E, ATP6V0B, ATP6V0E1, B2M, BCL2, BIN2, BLOC1S1, BST2, BTF3, BTG1, BTG2, BTN3A1, BTN3A2, BTN3A3, BUD31, C12orf75, C16orf54, C1D, CALM1, CALM3, CALR, CAPZA1, CARD16, CASP1, CCDC107, CCL4, CCL5, CCND3, CCR7, CD160, CD164, CD2, CD37, CD3D, CD3G, CD47, CD52, CD53, CD55, CD69, CD74, CD81, CD8A, CD99, CDC42SE1, CDK2AP2, CELF2, CFL1, CFLAR, CHI3L2, CHST12, CIAO2B, CLEC2B, CLEC2D, CLIC1, CLIC3, CMC1, CORO1A, CRIP1, CSK, CST3, CST7, CTSC, CTSD, CTSW, CX3CR1, CXCR4, CYBA, CYRIB, DBI, DDX17, DDX24, DDX3Y, DDX5, DDX6, DENND2D, DHRS7, DNAJC1, DOK2, DTHD1, DYNLL1, EEF1A1, EEF1B2, EEF1D, EFHD2, EIF1AY, EIF3E, EIF3H, EIF3L, EIF5A, EMP3, EOMES, EPS15, ETS1, EVL, EZR, FBL, FBXW5, FCGR3A, FCRL6, FGFBP2, FGR, FMNL1, FOS, FTH1, FYN, GBP5, GIMAP4, GIMAP7, GNAI2, GNG2, GNG5, GNLY, GPR171, GPR65, GRAP2, GSTP1, GUK1, GYPC, GZMA, GZMB, GZMH, GZMK, GZMM, H1-3, H1-4, H2AZ1, H4C3, HCLS1, HCST, HLA-A, HLA-B, HLA-C, HLA-DPA1, HLA-DPB1, HLA-DRA, HLA-DRB1, HLA-DRB5, HLA-E, HLA-F, HNRNPF, HNRNPH1, HSH2D, HSP90AA1, HSP90B1, HSPA5, IDH2, IER2, IFI16, IFI6, IFITM1, IFITM2, IFITM3, IFT25, IKZF3, IL2RG, IL32, IL6ST, IMPDH2, IRF1, ITGAL, ITGB2, ITGB7, ITM2A, ITM2B, JPT1, JUN, JUNB, KANSL1, KLF6, KLRB1, KLRD1, KLRF1, KLRG1, LAG3, LASP1, LBH, LCK, LCP1, LEF1, LEPROTL1, LGALS1, LIMD2, LITAF, LPCAT1, LRRFIP1, LSP1, LTB, LY6E, LYAR, LYST, MAD1L1, MAL, MBP, MIF, MPHOSPH8, MSN, MT-ATP6, MT-ATP8, MT-CO1, MT-CO2, MT-CO3, MT-CYB, MT-ND2, MT-ND3, MT-ND4, MT-ND4L, MT-ND5, MT2A, MYBL1, MYC, MYL12A, MYL12B, MYL6, MYO1F, MYO1G, NACA, NCK1, NCOR2, NDUFA13, NDUFA3, NDUFB2, NEMF, NFKBIA, NHERF1, NKG7, NMI, NOP10, NOP53, NPM1, NSA2, NSG1, NUB1, OASL, OAZ1, OPTN, PABPC1, PASK, PATL2, PAXX, PCSK7, PDIA3, PDIA6, PFN1, PIP4K2A, PLAAT4, PLAC8, PLCG2, PLEK, PLEKHF1, PLP2, POLR2K, POMP, PPA1, PPDPF, PPIB, PPP1CA, PPP1R12A, PPP1R18, PPP2R5C, PRF1, PRKCB, PRKCH, PRR13, PSMA7, PSMB10, PSMB2, PSMB8, PSMB9, PSMD9, PSME1, PSME2, PTGES3, PTMS, PTP4A2, PTPN22, PTPN4, PTPN6, PTPN7, PTPRC, PYCARD, PYHIN1, RAB27A, RAB29, RAB8A, RAB9A, RAC1, RAC2, RACK1, RAP1B, RASAL3, RBM25, RCAN3, RFLNB, RHOA, RHOC, RHOF, RHOG, RNF149, RNF181, RNF213, RNPEPL1, RORA, RPL10, RPL10A, RPL11, RPL12, RPL13, RPL13A, RPL14, RPL15, RPL18, RPL18A, RPL19, RPL21, RPL22, RPL23, RPL23A, RPL24, RPL26, RPL27, RPL27A, RPL29, RPL3, RPL30, RPL31, RPL32, RPL34, RPL35, RPL35A, RPL36, RPL36A, RPL37, RPL37A, RPL38, RPL4, RPL41, RPL5, RPL6, RPL7, RPL7A, RPL8, RPL9, RPLP0, RPLP1, RPLP2, RPS10, RPS11, RPS12, RPS13, RPS14, RPS16, RPS18, RPS19, RPS2, RPS20, RPS21, RPS23, RPS24, RPS25, RPS26, RPS27, RPS27A, RPS28, RPS29, RPS3, RPS3A, RPS4X, RPS4Y1, RPS5, RPS6, RPS7, RPS8, RPS9, RPSA, RUNX3, S100A11, S100A4, S100A6, S100A8, S100A9, S100B, S1PR5, SAMD3, SARAF, SCAF11, SEC61B, SELENOS, SELENOT, SELL, SERPINB9, SGK1, SH2D1A, SH3BGRL3, SH3GLB1, SH3KBP1, SH3YL1, SHISA5, SIT1, SKAP1, SKAP2, SLAMF7, SLC20A1, SLC25A6, SMAP2, SMDT1, SNRPD3, SNX6, SOCS1, SOCS3, SP100, SP110, SP140, SPCS2, SPN, SRGN, SRP19, SSBP3, ST13, STAT1, STK10, STK17A, STK17B, STOM, SUB1, SUPT4H1, SYNE1, TAOK3, TAP1, TAPBP, TBC1D10C, TBK1, TBX21, TCF7, TGFB1, TIGIT, TMBIM6, TMC6, TMEM120B, TMEM123, TMEM165, TMEM50A, TMSB10, TMSB4X, TNFAIP3, TNFRSF1B, TNFSF14, TOP1, TPST2, TPT1, TRABD2A, TRAF3IP3, TRAPPC1, TSEN54, TTC38, TUBA1B, TXK, TXN, TXNIP, TYROBP, UBA52, UBALD2, UBB, UBC, UBXN4, UCP2, USP28, UTRN, UTY, UXT, VCL, WDR83OS, WTAP, XAF1, XCL2, YWHAQ, ZBTB38, ZEB2, ZNF207
Column: 41591_2021_1576_MOESM5_ESM.xlsx-72_hours-Unnamed_0
Caption: was directly compared between patients with COVID-19 and patients with bacterial ARDS (Supplementary Table **4**)  Consensus DEGs in each major cell type in patients with COVID-19 relative to bacterial ARDS 72 h and 7 d after ICU admission. Reported are average logFC of DEGs comparing patients with COVID-19 at t1 (columns C1 and C3–C9) and t2 (columns A3, A5, A6 and A8) to bacterial ARDS controls

Paper: PMC8799469 (part 1 of 2)
